Paper: PMC10874534 (part 2 of 3)
Gene lists read by software from the paper's tables and supplementary files (Rummagene). Names were converted to human gene symbols, whatever the organism studied; row order is not kept.

Column: 12882_2024_3490_MOESM3_ESM.xlsx-miRNA-circRMA-Unnamed_4
Genes (1301): A1CF, AAK1, ABCB7, ABCC1, ABCC3, ABCG2, ABHD10, ABL1, ACAP2, ACER3, ACSL4, ACTR10, ACTR1A, ADAM12, ADAM19, ADAM9, ADAMTS6, ADCY6, ADGRA3, ADGRL2, ADPGK, ADSS2, AFF4, AGO1, AGO2, AGPS, AHI1, AHNAK, AHSA1, AK2, AK4, AKAP10, AKAP11, AKAP6, AKAP9, AKT2, ALDH18A1, ALDH1A1, ALDH2, ALDH5A1, ALDH9A1, ALG10, ALG10B, ALG11, ALG13, ALG2, ALG9, ANKHD1, ANKIB1, ANKRA2, ANKRD10, ANKRD11, ANKRD17, ANKRD28, ANKRD44, ANO10, ANTXR1, AP1B1, AP2A1, AP3B1, AP3S1, AP3S2, APAF1, APLP2, APMAP, APPL2, AQR, AR, ARCN1, ARF4, ARHGAP10, ARHGAP29, ARHGEF28, ARHGEF40, ARHGEF6, ARHGEF7, ARIH1, ARL15, ARMH3, ARPC5, ARPIN-AP3S2, ASAP2, ASB1, ASB3, ASCC3, ASPM, ASXL1, ATAD2, ATAD2B, ATG2B, ATG7, ATP10A, ATP11B, ATP11C, ATP2A2, ATP2B1, ATP2B4, ATP2C1, ATP6V0A1, ATP6V0A2, ATP9B, ATRN, ATXN1, ATXN10, AUNIP, AVEN, AZIN1, B4GALT1, BABAM1, BAG4, BAZ1B, BCAP29, BCAS2, BCR, BECN1, BICRAL, BIRC6, BLTP2, BLTP3A, BLTP3B, BMI1, BNC2, BNIP3L, BOLA2, BRAF, BRAP, BRD3, BRD4, BRIX1, BRWD1, BTAF1, BTBD1, BTBD7, BTF3, BTRC, C11orf68, C21orf58, C2CD3, C2CD5, C3orf38, C4BPB, C5, C9orf72, CABIN1, CACHD1, CACNB1, CACUL1, CADM1, CADPS2, CALN1, CALU, CAMK2N1, CAMK2N2, CAMKK2, CAPZA1, CARS1, CASP3, CASP4, CAT, CAVIN2, CBFB, CBS, CBX3, CCDC117, CCDC126, CCDC171, CCM2, CCNB2, CCNF, CCNJL, CCNY, CCT8, CD151, CD80, CD99, CDAN1, CDC16, CDC37L1, CDC50A, CDC73, CDCA7, CDCA8, CDH11, CDH2, CDK14, CDK17, CDK19, CDK6, CEBPZ, CELF1, CELSR3, CEMIP2, CENPW, CEP120, CEP128, CEP162, CEP76, CEP85L, CFAP251, CFDP1, CFH, CHCHD3, CHD9, CHKA, CHMP4B, CHRM3, CILK1, CLDN12, CLIP4, CLN6, CLOCK, CLPB, CLTC, CMAS, CMC4, CMSS1, CMTR2, CNOT1, CNOT6, CNOT7, COG7, COL6A3, COMMD2, COPS7B, CP, CPEB3, CPNE3, CPNE8, CPSF2, CREG1, CRKL, CSE1L, CSNK1E, CSNK1G1, CSRNP3, CTDNEP1, CTDSPL2, CTH, CTHRC1, CTR9, CTSB, CUX1, CUX2, CXCL5, CYFIP1, CYSTM1, DAGLB, DAPK1, DAZAP1, DBT, DCAF17, DCAF5, DCAF7, DCBLD1, DCTN2, DCTN4, DCTN6, DCUN1D4, DDAH1, DDIT4, DDX19B, DDX21, DDX24, DDX31, DDX46, DDX5, DENND11, DENND1B, DENND2A, DENND2C, DENND4A, DENND4C, DENND5B, DEPDC1B, DESI2, DEXI, DGKE, DGKZ, DHPS, DHRS1, DHX36, DHX38, DHX40, DHX9, DIAPH2, DICER1, DIP2B, DIP2C, DKC1, DLGAP4, DMXL2, DNAJB6, DNAJC13, DNM1, DNM1L, DNMBP, DOCK1, DOCK10, DOCK5, DOCK7, DOCK8, DOCK9, DPP3, DPYSL2, DSG2, DSTYK, DTD2, DTWD1, DUS2, DUSP11, DYNC1LI1, DYNC2H1, EAF1, EBAG9, EDA2R, EDAR, EED, EEF1A1, EEF1AKMT1, EEF1AKMT3, EEPD1, EFCAB14, EFR3A, EGLN1, EIF2AK3, EIF2B1, EIF2S1, EIF3H, ELF2, ELK4, ELL, ELL2, ELOVL5, ELOVL7, ELP2, EML4, ENC1, ENDOD1, ENTPD4, ENTPD5, EPB41L5, EPC2, EPN2, EPS8, ERCC6, ERLIN1, ERMP1, ERRFI1, ESCO1, ETF1, ETNK2, ETS2, EVI5, EXO1, EXOC2, EXOC4, EXOC6, EXT1, EYA3, EZH2, FAM120A, FAM120B, FAM168A, FAM168B, FAM199X, FAM91A1, FANCA, FANCC, FANCI, FAT1, FBXL17, FBXO28, FBXO34, FBXW11, FCHO2, FHIP2A, FIP1L1, FIRRM, FIS1, FKBP1A, FKTN, FLNC, FMNL2, FNIP1, FRS2, FRYL, FUBP3, FYCO1, FZD3, GALK2, GALNT1, GALNT10, GALNT17, GALNT3, GALNT6, GAN, GARNL3, GARRE1, GCLC, GDA, GEMIN4, GEN1, GFM1, GFPT2, GIGYF1, GJA1, GLB1, GLCE, GLDC, GLI2, GLT1D1, GMEB2, GNB4, GNPTAB, GOLGA8A, GPAT4, GPATCH2, GPR108, GPX3, GRB10, GRIK2, GSAP, GSTO2, GSTT1, GTF2H2C, GUCY1A1, GUSB, GXYLT1, H2BC11, H6PD, HCCS, HCFC2, HCLS1, HDAC4, HDIP1, HDLBP, HEATR5A, HEATR5B, HECW2, HERC2, HERC3, HERC4, HEXA, HIC2, HIF1A, HIGD2A, HIPK2, HIVEP1, HIVEP2, HIVEP3, HLX, HMGA2, HMGCR, HNRNPC, HOOK3, HPCAL1, HPS5, HSPA12A, HSPA5, HTT, HYCC1, IBTK, ICE2, ICMT, IFNGR2, IFT38, IFT56, IGF2R, IGLL5, IK, IKBIP, IL15, IL1RAP, IL6ST, ILF2, ING5, INO80D, INSIG1, INTS2, INTS3, INTS6, INTS9, IPCEF1, IPO7, IRAK1BP1, IREB2, IRS2, ITGA2, ITGA5, ITGA8, ITGAV, ITGB1, ITPRIPL2, ITSN2, JADE2, JADE3, JAK1, JDP2, JMJD1C, JOSD1, KALRN, KANK1, KANSL3, KAT6A, KATNAL1, KBTBD8, KCTD3, KCTD9, KDM3A, KDM5B, KDM7A, KIAA1671, KIDINS220, KIF11, KIF13A, KIF14, KIF1A, KIF1B, KLF9, KLHL18, KLHL2, KLHL20, KLHL24, KLHL28, KLHL5, KMT2A, KMT2C, KMT2E, KNL1, KPNA3, KPNA4, KPNA6, KPNB1, KRCC1, KRT86, LAMB1, LAMB2, LAPTM4A, LATS2, LBR, LCLAT1, LCOR, LCP1, LDB2, LDHA, LDLRAD3, LEPR, LEPROTL1, LIG3, LIN28B, LMBR1L, LMO7, LNPEP, LNPK, LPP, LRBA, LRFN5, LRP6, LRRC28, LRRC37B, LRRC40, LRRC58, LRRC8C, LSS, LUC7L, LYPLAL1, LYRM7, LYSMD3, LYST, MAFG, MALT1, MAML1, MAML2, MAN1A2, MAN1B1, MAN2A1, MAP1LC3B, MAP3K12, MAP3K5, MAP3K7, MAPK6, MAPK9, MARCKSL1, MAST2, MATR3, MBNL2, MBNL3, MBOAT1, MBTPS2, MCCC2, MCU, MDM4, MED13L, MED23, MED6, MEF2D, MESD, MET, METAP2, MFHAS1, MGAT2, MIA3, MIB1, MICAL1, MICAL2, MICAL3, MIEF1, MIER2, MIMS1, MIMS2, MIPOL1, MIS18BP1, MMGT1, MMS22L, MMUT, MORC2, MORC3, MPI, MPRIP, MRI1, MRPL19, MRPL35, MRPS22, MRPS35, MRPS6, MRTFB, MSH6, MSMO1, MTCL1, MTCL2, MTDH, MTHFD1, MTMR10, MTMR6, MTO1, MTPAP, MX1, MYBL2, MYD88, MYDGF, MYH14, MYO1C, MYO1D, MYPN, NAA16, NACC2, NADK, NAP1L1, NARS2, NAV1, NBAS, NBEA, NBPF15, NBR1, NCAPG, NCEH1, NCKAP1, NCOA1, NCOA2, NCOA3, NCR3LG1, NDUFA12, NDUFS2, NDUFS5, NEFL, NEIL2, NEIL3, NEK10, NF1, NFATC2, NFIA, NFIB, NFKB1, NFXL1, NFYB, NIPA1, NIPBL, NIPSNAP3A, NKTR, NLK, NOAZFP, NOL12, NOL4L, NOP58, NPAS2, NPEPPS, NPTXR, NR1D2, NRBP1, NRDE2, NRIP1, NSD2, NSUN4, NT5DC3, NT5E, NUDCD1, NUDCD3, NUP160, NUP188, NUP85, NUP98, OAS2, OCRL, OGA, ORC6, OSBPL11, OTUD4, OTULIN, OVOL1, OXR1, P4HA2, PAAF1, PABPC1, PAFAH1B2, PAFAH2, PAM, PAN3, PAPOLA, PCGF3, PCGF5, PCMTD1, PCMTD2, PDCD2L, PDCD6, PDE10A, PDE5A, PDE8A, PDK1, PDK3, PDPR, PDS5A, PDS5B, PDSS1, PEAK1, PEG10, PFKFB2, PFN2, PGAM1, PGM1, PGM2L1, PGPEP1, PHC3, PHF20, PHF20L1, PHF6, PHGDH, PHLPP2, PICALM, PIERCE1, PIEZO2, PIGN, PIGS, PIH1D1, PIK3CD, PIK3R2, PIK3R4, PIP4K2A, PIP4K2B, PITPNB, PITPNM2, PITPNM3, PITRM1, PITX1, PLAA, PLCG2, PLEC, PLEK, PLEKHA7, PLEKHO2, PLIN3, PLOD2, PLPP1, PLPP5, PLXNA1, PM20D2, PNKD, PNPT1, POFUT3, POLA2, POLDIP2, POLR1A, POLR1F, POLR2D, PON2, POU2F1, PPFIBP1, PPHLN1, PPIA, PPID, PPIL4, PPIP5K2, PPM1B, PPP1CC, PPP1R12A, PPP1R12B, PPP1R2, PPP1R26, PPP1R9A, PPP2R2A, PPP2R2D, PPP6R3, PRDM10, PREX1, PROSER1, PRP4K, PRPF8, PRR14L, PRRC2B, PRRG4, PRRX1, PSAP, PSEN2, PSMB1, PSMD5, PSMD7, PSME3IP1, PTAFR, PTAR1, PTGES3, PTGFRN, PTK2, PTK7, PTPA, PTPDC1, PTPMT1, PTPN14, PTPRB, PTPRK, PUM1, R3HCC1L, R3HDM1, R3HDM2, RAB10, RAB11FIP1, RAB11FIP4, RAB15, RAB2B, RAB32, RAB3D, RAB3GAP1, RAB5A, RAB7A, RAB8A, RABGAP1L, RABL6, RAD51D, RALBP1, RALGPS2, RANBP17, RANGAP1, RAP2C, RAPGEF1, RARG, RASA1, RASSF4, RBM3, RBM33, RBM34, RBM5, RC3H1, RCBTB1, RELCH, RELL1, RER1, REST, RETSAT, REV1, REV3L, REXO4, RFFL, RFX3, RFX7, RGL1, RHOBTB1, RIC8B, RIF1, RIMS2, RIOK3, RMND5A, RNASEH1, RNF111, RNF114, RNF121, RNF135, RNF149, RNF168, RNF169, RNF2, RNF44, RNGTT, RNMT, RPA2, RPAP2, RPIA, RPL27A, RPL34, RPL35A, RPRD1A, RPS6KA3, RPS6KB1, RPS6KC1, RPTOR, RPUSD4, RREB1, RRM2, RRM2B, RRN3, RRP1B, RSBN1, RSF1, RTCB, RTN2, RUNX1, RUNX2, S100A10, S100PBP, SAAL1, SACK1F, SACS, SCAF11, SCAF8, SCAPER, SCHIP1, SCLT1, SCN9A, SDAD1, SEC16A, SEC23A, SEC23B, SEC23IP, SEC24A, SEC24B, SEC31A, SEC31B, SEH1L, SELENOI, SEMA6A, SEMA6D, SENP2, SENP5, SEPHS1, SEPTIN3, SEPTIN8, SERINC3, SERPINE1, SERPINF2, SETD4, SETD5, SETDB2, SF3B1, SFXN1, SGCE, SGTB, SH2B3, SH3GL1, SH3GLB1, SHOC2, SHROOM3, SIGMAR1, SKIC3, SLC12A8, SLC13A5, SLC20A1, SLC20A2, SLC22A5, SLC25A36, SLC25A40, SLC25A43, SLC26A6, SLC35D1, SLC35H1, SLC36A1, SLC38A2, SLC38A6, SLC39A10, SLC39A8, SLC41A2, SLC4A4, SLC6A15, SLC6A9, SLC7A11, SLC7A5, SLC7A6, SLC9A8, SLCO3A1, SLCO5A1, SLF2, SMAD2, SMAD4, SMARCD2, SMG6, SNIP1, SNRNP48, SNRPB2, SNX27, SNX3, SNX30, SNX33, SNX5, SNX6, SNX8, SON, SOS1, SOS2, SOX9, SPAG9, SPART, SPCS3, SPDYC, SPEN, SPG11, SQLE, SRGAP1, SRSF7, SSH2, SSR3, SSR4, STAC, STAG1, STAU1, STEAP1, STIL, STIM2, STK17B, STK24, STK39, STON2, STRN, STS, STT3A, STX16, STX6, SUCLA2, SUCLG2, SUPT4H1, SURF4, SUSD6, SYNE1, SYNGR1, SYNGR3, SYPL1, SYT15, SYVN1, SZT2, TAB2, TACC1, TACC2, TADA2B, TAF1, TANC1, TANC2, TAOK1, TARS3, TAS2R43, TASOR, TASOR2, TBC1D10B, TBC1D20, TBC1D24, TBC1D5, TCAF2, TCF12, TCFL5, TCTN3, TDRKH, TEC, TENM2, TENT4A, TET1, TET3, TFRC, TGFBR3, THOC2, THOC5, THOC7, TIA1, TIAM2, TICRR, TIMCC, TIMM22, TIMP3, TJP1, TLCD3A, TLCD4, TLR6, TM6SF2, TM9SF3, TMCC1, TMED2, TMEM128, TMEM131, TMEM131L, TMEM135, TMEM165, TMEM181, TMEM209, TMEM63B, TMEM79, TMEM87B, TMLHE, TMTC1, TNFRSF10B, TNFSF9, TNIP1, TNKS, TNPO1, TNRC6A, TOMM20, TOMM5, TOP2A, TP53INP1, TPRG1L, TPX2, TRA2B, TRAF3IP2, TRAPPC10, TRAPPC6B, TRAPPC8, TRIAP1, TRIB3, TRIM16, TRIM35, TRIM37, TRIM44, TRIP11, TRIP12, TRMT2A, TRPC4AP, TSEN54, TSPAN3, TTC17, TTC28, TTC33, TTC39C, TTI1, TTLL12, TUBGCP5, TULP4, TUSC3, TUT7, TWF1, TXNDC11, TXNDC12, TXNL1, TYW1, U2SURP, UACA, UBA3, UBAC1, UBE2D2, UBE2D3, UBE2G1, UBE2J1, UBE2O, UBE2V2, UBE3C, UBL7, UBN2, UBQLN4, UBR1, UBR2, UBXN4, UFC1, UGGT1, UHMK1, UNC13B, URB2, URM1, USO1, USP14, USP15, USP22, USP25, USP36, USP37, USP44, USP48, USP6NL, USP9X, VAMP3, VAT1, VAV2, VAV3, VCPIP1, VCPKMT, VEGFC, VIRMA, VKORC1L1, VOPP1, VPS13A, VPS13C, VPS26B, VPS35, VPS36, VPS39, VWA5A, WAPL, WASF3, WASHC2C, WASHC5, WBP1L, WDFY2, WDFY3, WDHD1, WDR1, WDR19, WDR27, WDR33, WDR43, WDR44, WDR47, WDR75, WDR82, WDR89, WDR90, WIPF1, WNK1, WNT3, WNT5A, WWC2, WWOX, WWP1, XBP1, XPO1, XPO6, XPOT, XRCC6, YEATS2, YES1, YIPF5, YOD1, YPEL2, YPEL5, YTHDF3, ZBTB11, ZBTB18, ZBTB25, ZBTB34, ZBTB43, ZBTB44, ZBTB7A, ZBTB8B, ZC3H15, ZC3HAV1, ZCCHC14, ZCRB1, ZDHHC20, ZDHHC3, ZFC3H1, ZFHX4, ZFP36L2, ZFX, ZFY, ZFYVE26, ZFYVE9, ZHX3, ZKSCAN1, ZMPSTE24, ZMYM4, ZMYND8, ZNF100, ZNF107, ZNF124, ZNF133, ZNF175, ZNF250, ZNF275, ZNF280D, ZNF286A, ZNF292, ZNF318, ZNF337, ZNF44, ZNF460, ZNF462, ZNF480, ZNF516, ZNF518A, ZNF519, ZNF532, ZNF544, ZNF551, ZNF585A, ZNF585B, ZNF587, ZNF621, ZNF644, ZNF652, ZNF675, ZNF678, ZNF706, ZNF746, ZNF76, ZNF761, ZNF770, ZNF8, ZNF800, ZRANB2, ZSWIM7, ZYG11A, ZYG11B

Column: 12882_2024_3490_MOESM3_ESM.xlsx-miRNA-circRMA-Unnamed_5
Genes (1903): A1CF, AAAS, AARS2, AATF, ABCA1, ABCA7, ABCB7, ABCC1, ABCC2, ABCC3, ABCF2, ABCG1, ABHD10, ABHD14B, ABHD3, ABHD6, ACACA, ACADVL, ACAP2, ACAP3, ACER3, ACIN1, ACSF3, ACTN1, ACTN4, ACTR2, ACTR8, ACVR1B, ACVR2B, ACVRL1, ADAM10, ADAMTS1, ADAR, ADARB1, ADCK1, ADCY3, ADCY4, ADD1, ADGRA2, ADGRE1, ADGRE2, ADGRL2, ADGRL3, ADIPOR1, ADIPOR2, ADISSP, ADNP, ADNP2, AFDN, AFF4, AFG2A, AFG3L2, AGAP5, AGFG1, AGK, AGO1, AGO2, AGPAT3, AGPAT5, AGRN, AHNAK, AK3, AKAP1, AKAP10, AKAP11, AKAP9, AKT1S1, ALAS1, ALB, ALDH1A2, ALDH3B1, ALDH4A1, ALG9, ALKBH5, ALMS1, AMBRA1, AMDHD2, AMFR, AMN1, AMOT, ANAPC11, ANAPC4, ANGEL1, ANGEL2, ANK3, ANKAR, ANKEF1, ANKFY1, ANKIB1, ANKLE2, ANKRA2, ANKRD11, ANKRD17, ANKRD27, ANKRD40, ANKRD44, ANKRD50, ANKRD52, ANKS1A, ANKS6, ANO10, AP1G1, AP1S2, AP2A1, AP2B1, AP3B1, AP3D1, AP5Z1, APC, APLP2, APMAP, APP, APPBP2, APPL1, AQR, ARAF, ARAP1, AREG, AREL1, ARF1, ARF4, ARF6, ARFGEF2, ARHGAP17, ARHGAP18, ARHGAP19, ARHGAP29, ARHGAP35, ARHGEF1, ARHGEF10, ARHGEF11, ARHGEF12, ARHGEF28, ARHGEF7, ARID1A, ARID1B, ARID5A, ARIH1, ARIH2, ARL2BP, ARL4C, ARSD, ASAP2, ASB1, ASCC3, ASH1L, ASIC1, ASPH, ASPM, ASXL1, ATAD1, ATF6, ATF7, ATG14, ATG4B, ATG7, ATP11A, ATP11C, ATP13A2, ATP1B1, ATP2B1, ATP2C1, ATP5F1A, ATP5MF-PTCD1, ATP6V0A1, ATP6V1H, ATP9A, ATPSCKMT, ATR, ATRAID, ATRN, ATRNL1, ATRX, ATXN1, ATXN2, ATXN2L, AVEN, B3GNT7, BACH1, BAK1, BAZ1B, BAZ2A, BBS9, BBX, BCAP29, BCAR1, BCAS4, BCS1L, BDP1, BECN1, BHLHE40, BICC1, BICD2, BICRAL, BIRC2, BIRC6, BLM, BLTP1, BLVRB, BMP6, BMPR2, BNC2, BOD1L1, BOLA2, BORA, BPTF, BRD8, BRWD1, BTBD1, BTBD3, BTBD7, BTD, BTG2, BTRC, C11orf68, C12orf57, C1R, C2orf15, C2orf42, C2orf69, C5orf24, C5orf34, C6orf89, CACNA2D1, CACUL1, CAD, CALR, CALU, CAMK2D, CAMK2N2, CAMSAP2, CAMTA1, CANT1, CAPN2, CAPRIN1, CAPZA2, CARM1, CARMIL1, CASC3, CASK, CASP3, CBFB, CBL, CBLB, CCDC51, CCDC57, CCDC88A, CCM2, CCN2, CCNB1, CCNB1IP1, CCND3, CCNE1, CCNO, CCNT1, CCSER2, CCT3, CCT5, CCT8, CD276, CD48, CD69, CD80, CDAN1, CDC16, CDC23, CDC25A, CDC27, CDC37, CDC42BPA, CDC42EP2, CDC45, CDC5L, CDC6, CDH11, CDH8, CDK13, CDK14, CDK5R1, CDK5RAP3, CDK6, CDKAL1, CDON, CDPF1, CELF1, CELSR2, CEMIP2, CENATAC, CENPN, CEP152, CEP164, CERCAM, CFL1, CFLAR, CHAF1A, CHD2, CHD3, CHD9, CHFR, CHMP1A, CHPF, CHRFAM7A, CHST11, CIZ1, CKAP5, CKMT1B, CLCC1, CLCN3, CLEC16A, CLIP1, CLIP4, CLOCK, CLPB, CLPTM1, CLPTM1L, CLSTN1, CLTB, CLTC, CMBL, CMTM3, CMTR2, CNIH3, CNOT1, CNOT10, CNOT11, CNOT6L, CNTNAP1, COA8, COBLL1, COG1, COL1A1, COL27A1, COL4A4, COL5A1, COL6A2, COL6A3, COL7A1, COLGALT1, COMMD2, COPG1, COPS7B, COQ10A, COQ6, COX5A, CPEB3, CPLANE1, CPS1, CPSF1, CRAT, CREBBP, CREM, CRISPLD2, CRKL, CSE1L, CSNK1D, CSNK1G1, CSRP1, CSTF2, CTDP1, CTDSP1, CTDSPL, CTDSPL2, CTNNA1, CTNNB1, CTNNBIP1, CTNND1, CTR9, CTSD, CTTNBP2, CUL2, CUL4A, CWC15, CXXC1, CYB5D1, CYBC1, CYFIP1, CYP24A1, CYP2S1, CYP51A1, CYRIB, CYSTM1, CYTH3, DAAM1, DAGLB, DAPK3, DCAF1, DCAF10, DCAF5, DCBLD2, DCTN2, DCTN3, DCTN4, DCUN1D4, DDB1, DDX18, DDX19B, DDX24, DDX46, DDX49, DDX52, DDX56, DDX60L, DEF8, DENND1A, DENND1B, DENND2B, DENND2C, DENND2D, DENND4B, DENND5B, DEPDC5, DEPP1, DERA, DESI1, DESI2, DGKH, DHRS7B, DHX32, DHX33, DHX35, DHX8, DHX9, DIAPH2, DICER1, DIS3L, DIS3L2, DISP1, DLC1, DLL1, DMD, DNA2, DNAAF9, DNAJB4, DNAJB6, DNAJC5, DNAJC9, DNM2, DNMBP, DOCK1, DOCK10, DOCK4, DOCK8, DOCK9, DOK4, DONSON, DOP1A, DOT1L, DPY19L3, DPYSL3, DSE, DSG2, DSTYK, DUS1L, DUS4L, DUSP4, DUSP5, DVL1, DYM, DYNC1H1, DYNC1LI2, DYNC2H1, DYNC2I2, DYNLL2, DYRK1A, DYRK2, DYSF, DZIP3, EBF1, ECH1, EDAR, EDEM1, EEF1A1, EFCAB14, EFR3A, EFTUD2, EHMT1, EIF1AX, EIF2AK1, EIF2B1, EIF2B2, EIF2D, EIF2S2, EIF2S3, EIF3G, EIF4B, EIF4G1, ELF2, ELK4, ELL, ELL2, ELOVL6, ENC1, ENO1, ENPP2, ENTPD4, EP300, EPB41L1, EPB41L4A, EPB41L5, EPG5, EPHA2, EPHA4, EPHB4, EPHX1, EPS15, ERAP1, ERC1, ERCC6, ERGIC2, ERGIC3, ERICH1, ERLIN1, ESPL1, ESS2, ESYT2, ETFA, ETS2, ETV6, EVPL, EXOC1, EXOC4, EXOSC1, EXOSC9, EXT1, EXT2, EXTL3, EZR, F2R, F2RL1, F2RL3, FADS2, FAF2, FAIM, FAM111A, FAM117B, FAM168A, FAM53B, FANCC, FARSA, FASN, FAT3, FAT4, FBN1, FBN2, FBXO34, FBXO38, FBXO42, FBXW2, FCHSD2, FCSK, FEM1C, FERMT1, FERMT2, FGD6, FGF2, FGFRL1, FHIP1A, FHIP2A, FIP1L1, FKBP15, FLII, FLOT2, FMN2, FMNL2, FNBP1L, FNBP4, FNDC4, FOCAD, FOLR1, FOXN2, FOXRED1, FRAS1, FRS2, FRYL, FUBP1, FURIN, FXR1, FXR2, FYB1, FYCO1, FYRD1, G3BP1, GABPB1, GALC, GALK2, GALNT2, GANAB, GARRE1, GAS2L3, GATAD2A, GATAD2B, GATD3, GBA1, GBF1, GCC1, GCC2, GCKR, GCN1, GCNT1, GDAP2, GDI2, GEMIN4, GGA2, GGA3, GID8, GIGYF1, GIMAP1-GIMAP5, GIT2, GK5, GLCE, GLE1, GLI2, GLMP, GLRX3, GLS, GLT1D1, GMPR2, GMPS, GNG12, GNL3, GNL3L, GNPDA2, GOLGA2, GOLGA3, GOLGA5, GOPC, GOSR2, GPAT2, GPAT4, GPC3, GPI, GPKOW, GPM6B, GPN2, GPR107, GPR153, GPRC5A, GPRC5C, GPS1, GPX8, GRB10, GRHPR, GRIK2, GRIPAP1, GSE1, GSK3B, GSR, GSS, GSTP1, GTF2H1, GTF2IRD2B, GTF3C3, GTF3C5, GTSE1, GUCY1A2, GUF1, GXYLT1, GYPC, HACD2, HACE1, HBE1, HCLS1, HDAC1, HDAC7, HDHD2, HEATR1, HECTD1, HECTD4, HEG1, HELLS, HELZ, HENMT1, HERC1, HERC2, HERC4, HERC5, HERPUD1, HEXB, HIBADH, HIC2, HIKESHI, HIPK1, HIPK2, HIVEP1, HIVEP3, HK1, HLTF, HMCN1, HMGA1, HMMR, HNF4A, HNRNPA2B1, HNRNPK, HP, HPN, HSD17B12, HSD3B7, HSP90AB1, HSPA4, HSPD1, HSPE1, HSPG2, HSPH1, HTT, HUWE1, HYCC1, HYCC2, IARS1, IARS2, IBTK, ICE1, IDH1, IDH3A, IDH3B, IDH3G, IFRD1, IFT122, IFT57, IGFBP2, IGFBP4, IGHMBP2, IKBKG, IL10RB, IL6ST, ILF3, IMMT, INF2, INHBA, INO80D, INPP4A, INPP5K, INSR, INTS1, INTS11, INTS4, INVS, IPO13, IPO4, IPO7, IPO9, IQGAP1, IRAK1BP1, IRF1, IRS2, ITGA1, ITGA5, ITGAL, ITGB1BP1, ITGB4, ITPR3, ITPRIP, ITSN2, IVD, JADE1, JAK1, JARID2, JKAMP, JMJD1C, JOSD1, JPH2, JRK, KANK1, KANSL2, KAT6B, KBTBD2, KBTBD8, KCNMB2, KDM2A, KDM3A, KDM3B, KDM5A, KDM5B, KDM5C, KDM6A, KDM7A, KEAP1, KHDC4, KHSRP, KICS2, KIF11, KIF13A, KIF14, KIF16B, KIF18A, KIF1B, KIF1C, KIF21A, KIF26A, KIF3B, KIF5C, KLC1, KLF13, KLF9, KLHDC3, KMT2A, KMT2C, KRT10, KRT19, KRT5, KRT7, KTN1, KXD1, KYAT3, L2HGDH, LAMA1, LAMA5, LAMB1, LAMB2, LAMB3, LAMC1, LANCL1, LAPTM4A, LARP4, LASP1, LATS1, LATS2, LCLAT1, LCOR, LDLR, LHFPL6, LIG1, LMNA, LMO7, LMTK2, LOXL2, LOXL4, LPCAT1, LPIN2, LRATD2, LRCH1, LRIF1, LRIG1, LRPPRC, LRRC1, LRRC41, LRRC47, LRRC61, LRRC8A, LRRC8B, LTBP1, LTBP2, LUZP1, LYRM1, MACF1, MAD1L1, MADD, MAEA, MAFG, MAGED1, MAGED2, MAGED4B, MAN2A1, MAP1A, MAP1B, MAP1S, MAP2K1, MAP3K4, MAP3K5, MAP3K9, MAP4, MAPK6, MAPK8IP1, MAPRE1, MARK1, MASP1, MAT2A, MAT2B, MBNL1, MBNL2, MBNL3, MBOAT1, MCCC2, MCFD2, MCM3AP, MCM5, MCM7, MCOLN1, MCTP1, MCU, MDM4, MDN1, MED1, MED12L, MED13, MED13L, MED14, MED20, MED7, MEF2D, MELK, METTL16, METTL3, METTL9, MFN2, MGA, MGAM, MGAT2, MGAT5, MIA3, MIB1, MICAL2, MICAL3, MICOS10-NBL1, MIPOL1, MITF, MKRN1, MLH3, MMAA, MMD, MMP1, MMS19, MMUT, MOB3A, MPHOSPH8, MPP2, MPST, MREG, MRI1, MRPL10, MRPL13, MRPL17, MRPL19, MRPL28, MRPL3, MRPL30, MRPL4, MRPL40, MRPS16, MRPS18A, MRPS2, MRPS27, MRRF, MTA3, MTCL2, MTERF3, MTIF2, MTMR1, MTMR3, MTMR4, MTMR9, MTNAP1, MTOR, MTSS1, MTUS1, MUL1, MYBL1, MYBL2, MYCBP2, MYEOV, MYH14, MYH9, MYL6, MYNN, MYO19, MYO1B, MYO1D, MYO5C, MYOF, N4BP1, N4BP2, N4BP2L2, NAA15, NAA16, NAA25, NAA38, NAB1, NACC2, NAE1, NAGLU, NARF, NASP, NAXD, NBAS, NBEA, NBEAL1, NBEAL2, NBN, NBR1, NCAPD2, NCAPD3, NCAPG2, NCDN, NCKIPSD, NCOA1, NCOA6, NCOR1, NDC1, NDOR1, NDRG3, NDST1, NDUFAF6, NDUFB10, NDUFS2, NDUFS8, NEB, NEBL, NEDD4, NEDD9, NEIL1, NEK7, NEMP2, NF1, NFATC3, NFATC4, NFIA, NFKB2, NFKBIA, NFRKB, NFX1, NIPA1, NIPBL, NIPSNAP1, NKTR, NLN, NLRX1, NMD3, NMNAT1, NNT, NOC3L, NOD1, NOL4L, NOL6, NOP2, NOP9, NOS3, NOTCH2, NPC1, NPEPPS, NPIPB3, NPLOC4, NPRL3, NR2F6, NR5A2, NRDC, NRDE2, NREP, NRIP1, NSD1, NSD2, NSMCE1, NSUN4, NSUN5, NT5DC3, NTN1, NTN4, NUAK1, NUCB1, NUCLEOLIN, NUDCD1, NUDCD2, NUDCD3, NUDT14, NUMA1, NUMB, NUP133, NUP155, NUP188, NUP214, NUP35, NUP37, NUP88, OAS3, OBI1, ODC1, ODF2, OGDH, OGT, OIP5, OLFML3, ORC2, ORC3, ORC5, ORC6, OS9, OSTF1, OTUD4, OTUD7B, OXSM, P4HA2, P4HB, PAAF1, PABPC1, PABPC4, PACS1, PACS2, PACSIN3, PAFAH1B2, PALLD, PAM, PAN3, PAPPA, PAPSS1, PATZ1, PBRM1, PBX1, PBX3, PC, PCDH1, PCGF5, PCNT, PCNX1, PCNX3, PCOLCE, PCSK7, PCYOX1, PCYT1A, PCYT2, PDCD10, PDCD11, PDCD6IP, PDE10A, PDE3B, PDE4D, PDE4DIP, PDE8B, PDHX, PDIA6, PDK3, PDPK1, PDPR, PDS5B, PEAK1, PEG10, PELP1, PEX1, PGAM5, PGAP6, PGD, PGS1, PHB1, PHC3, PHF20, PHF3, PHGDH, PHIP, PHKB, PHLDA1, PHLPP2, PHTF2, PI4KA, PI4KB, PIAS2, PIAS3, PICALM, PIEZO1, PIGN, PIGQ, PIK3C3, PIK3CB, PIK3R1, PILRB, PIP4K2A, PIP4K2B, PIP4K2C, PISD, PKN1, PKN2, PKP2, PLA2G15, PLAUR, PLD1, PLD2, PLEKHA5, PLEKHB2, PLEKHF2, PLEKHM2, PLIN2, PLK1, PLPBP, PLXNB1, PLXNB2, PLXND1, PMS2, PNPT1, POFUT3, POGZ, POLD1, POLD3, POLDIP3, POLQ, POLR1C, POLR1F, POLR3B, POMGNT1, POMGNT2, POPDC1, POU2F2, PPA1, PPAT, PPFIBP2, PPIL1, PPIL4, PPIP5K2, PPM1E, PPM1F, PPP1CB, PPP1CC, PPP1R12A, PPP1R12B, PPP1R12C, PPP1R13B, PPP1R14B, PPP1R16A, PPP1R16B, PPP1R21, PPP1R8, PPP2R2A, PPP2R2D, PPP2R3C, PPP2R5D, PPP4R1, PPP6R2, PPP6R3, PPRC1, PRDM2, PRELID1, PRELID2, PRKAA1, PRKAB2, PRKAR2B, PRKCA, PRKCH, PRKCI, PRKCSH, PRKD2, PRKD3, PRKG1, PRKRA, PRMT7, PRODH2, PRPF31, PRPF8, PRPS2, PRPSAP1, PRSS12, PRTG, PRUNE2, PSAP, PSD4, PSEN2, PSMC1, PSMD2, PSMD3, PSME3IP1, PTBP2, PTBP3, PTDSS2, PTGFRN, PTGR2, PTK2, PTPN11, PTPN14, PTPN4, PTPRCAP, PTPRK, PTPRZ1, PTRH2, PUF60, PYCR2, PYGL, QRICH2, R3HCC1L, R3HDM1, RAB10, RAB11FIP2, RAB11FIP4, RAB1B, RAB22A, RAB28, RAB31, RAB3GAP2, RABEP1, RABGAP1, RAD51C, RAD9A, RAF1, RALGAPA1, RALGAPB, RALGPS1, RALGPS2, RANBP17, RANGAP1, RAP2C, RAPGEF1, RAPGEF2, RARG, RARS1, RASAL2, RBL1, RBM10, RBM22, RBM26, RBM33, RBM42, RBM5, RBM6, RBMS2, RBSN, RC3H2, RCN1, RDH11, REEP4, RERE, RET, REV1, REV3L, REXO2, RFWD3, RFX3, RFX7, RGL1, RGMB, RHBDF2, RHOBTB3, RIC1, RIC8A, RIMKLB, RIMS2, RIMS3, RIN2, RINT1, RMC1, RMND1, RMND5A, RNF115, RNF123, RNF13, RNF144A, RNF168, RNF19A, RNF19B, RNF20, RNF38, RNF40, RNF44, RNMT, RNPEP, ROCK1, ROGDI, RORA, RPA1, RPAP1, RPL13, RPL13A, RPL27A, RPL32, RPL5, RPL7L1, RPN1, RPP14, RPS14, RPS3, RPS5, RPS6KA3, RPS6KB1, RPS6KB2, RPS6KC1, RPTOR, RPUSD1, RREB1, RRN3, RSBN1, RSPO3, RTCB, RTN3, RUBCN, RUSC1, S1PR3, SAC3D1, SACM1L, SACS, SALL4, SAP130, SAR1A, SAYSD1, SBDS, SBNO2, SCAF11, SCAF8, SCAMP3, SCAMP4, SCAMP5, SCAP, SCARB2, SCARF2, SCFD1, SDAD1, SDCBP, SDHA, SDSL, SEC24A, SEC31A, SEC63, SEL1L, SEL1L3, SELENBP1, SEMA3C, SEMA3F, SEMA4B, SEMA4C, SEMA5A, SEMA6D, SENP2, SENP5, SEPTIN11, SEPTIN6, SERPINA3, SERTAD2, SESN3, SETD2, SF3A3, SF3B2, SF3B3, SFMBT2, SFPQ, SGK1, SGO1, SGPL1, SGSM2, SH3BP2, SH3D19, SH3GLB1, SH3PXD2B, SH3YL1, SHROOM3, SIK3, SIN3A, SIPA1L1, SIRAL1, SKA1, SKI, SKIC8, SLAMF1, SLC12A2, SLC12A8, SLC12A9, SLC13A5, SLC15A4, SLC16A2, SLC16A9, SLC17A5, SLC19A1, SLC19A2, SLC1A2, SLC1A4, SLC1A5, SLC20A2, SLC22A1, SLC22A17, SLC22A23, SLC25A10, SLC25A11, SLC27A1, SLC29A1, SLC29A2, SLC29A4, SLC2A3, SLC30A3, SLC30A7, SLC35B1, SLC35B2, SLC35D1, SLC35E1, SLC35F5, SLC35H1, SLC36A1, SLC38A12, SLC38A5, SLC38A9, SLC39A10, SLC39A3, SLC39A6, SLC39A9, SLC43A1, SLC44A1, SLC44A2, SLC45A4, SLC4A2, SLC61A1, SLC66A2, SLC68A1, SLC6A6, SLC71A2, SLC75A1, SLC7A1, SLC7A2, SLC9A8, SLCO2A1, SLF2, SMAD4, SMARCA4, SMC1A, SMC5, SMG1, SMG6, SMIM3, SNAP47, SNAPC3, SNCG, SNRNP200, SNRNP35, SNRNP40, SNRPB, SNRPN, SNTB2, SNW1, SNX25, SNX3, SNX30, SNX33, SNX6, SOCS4, SON, SORL1, SOX6, SP1, SPAG5, SPAG9, SPATS2, SPEN, SPG11, SPG21, SPG7, SPIN1, SPPL2B, SPTBN2, SQOR, SRGAP1, SRGAP2, SRM, SRPK2, SRPRA, SRPX, SRR, SRSF3, SSH2, SSU72, ST13, ST3GAL2, ST3GAL3, ST6GALNAC2, STAM, STAMBPL1, STARD7, STARD8, STARD9, STAU1, STAU2, STEAP3, STK17A, STK17B, STK3, STK40, STOM, STON2, STRIP2, STS, STX17, STYX, SUCLA2, SUCLG1, SUGP2, SUGT1, SULF1, SUN1, SUOX, SUPT5H, SUPV3L1, SUSD6, SVEP1, SYF2, SYMPK, SYNE1, SYNE2, SYNGR1, SYNJ1, SYNRG, SYT14, SYT15, SYTL2, TAB2, TACC1, TACC2, TAF5, TAGLN2, TANC2, TANGO6, TASOR2, TBC1D13, TBC1D22B, TBC1D25, TBC1D31, TCAIM, TCERG1, TCF20, TCF25, TCFL5, TCP1, TCTN3, TDP1, TDP2, TDRD3, TEAD1, TENM2, TERF2, TET2, TFEB, TFRC, TGFBR2, TGFBR3, TGFBRAP1, TGIF2, THAP2, THAP7, TICRR, TIMCC, TIMELESS, TIRAP, TJP1, TKT, TLE1, TLE4, TLK1, TLK2, TLN1, TM7SF3, TM9SF2, TM9SF3, TM9SF4, TMBIM1, TMCC1, TMED2, TMED3, TMEM101, TMEM115, TMEM120A, TMEM131L, TMEM161A, TMEM167B, TMEM186, TMEM192, TMEM250, TMEM259, TMEM260, TMEM268, TMEM33, TMEM35B, TMEM41A, TMEM50B, TMEM63A, TMEM63B, TMEM87B, TMEM8B, TMEM94, TMF1, TMLHE, TMOD3, TMTC1, TMTC3, TNC, TNFAIP8, TNIP1, TNIP2, TNKS, TNKS2, TNPO1, TNPO2, TNRC6C, TNS2, TOM1, TOP2A, TOP2B, TOR1A, TP53BP2, TPCN2, TPM1, TPP1, TPR, TPRG1L, TPRN, TRABD, TRAK1, TRAK2, TRAM1, TRANK1, TRAPPC1, TRAPPC10, TRAPPC11, TRAPPC13, TRAPPC9, TRIAP1, TRIM22, TRIM24, TRIM25, TRIM33, TRIM35, TRIO, TRIP11, TRIP12, TRIQK, TRMT1, TRMT112, TRMT13, TRPC4AP, TRPS1, TRPV2, TSEN15, TSEN2, TSKU, TSPAN15, TSPAN3, TSPAN5, TSPAN9, TST, TTC17, TTC19, TTC3, TTC39C, TTI1, TTL, TTLL1, TTLL12, TTLL5, TTN, TTPAL, TUBA1A, TUBA1B, TUBA1C, TUBA4A, TUBGCP3, TWF1, TWF2, UBA2, UBA6, UBE2C, UBE2G1, UBE2J1, UBE2L3, UBE3A, UBFD1, UBL3, UBN2, UBOX5, UBQLN1, UBR1, UBR2, UBR3, UBR4, UBR5, UBR7, UBTD1, UGGT1, UNC119B, UPF2, UQCC4, UQCRC2, URB1, URB2, UROD, USF3, USP10, USP11, USP15, USP18, USP24, USP33, USP34, USP42, USP46, USP47, USP48, USP54, USPL1, UTP15, UTP20, UTRN, VAC14, VAMP8, VAPB, VAV2, VAV3, VCAN, VCL, VCP, VCPIP1, VDAC2, VGLL3, VIRMA, VKORC1, VOPP1, VPS13C, VPS13D, VPS45, VPS4A, VPS50, VPS54, VPS9D1, VRK2, VWA8, WASF2, WASHC4, WBP1L, WDR1, WDR19, WDR20, WDR27, WDR36, WDR48, WDR6, WDR7, WDR82, WDR89, WDTC1, WEE1, WLS, WNK1, WWP1, XAB2, XPO4, XPO6, XPO7, XPOT, XRN2, XRRA1, XXYLT1, YIPF1, YIPF3, YIPF6, YLPM1, YTHDF1, YTHDF2, YWHAH, ZBTB20, ZBTB34, ZBTB4, ZBTB44, ZC3H11A, ZC3H6, ZC3HAV1L, ZCCHC14, ZDHHC16, ZDHHC24, ZDHHC3, ZDHHC6, ZDHHC7, ZFAT, ZFC3H1, ZFP36L2, ZFPM2, ZFR, ZFX, ZFYVE1, ZKSCAN1, ZMIZ1, ZMYM1, ZMYND11, ZMYND8, ZNF106, ZNF107, ZNF124, ZNF140, ZNF148, ZNF18, ZNF207, ZNF217, ZNF236, ZNF260, ZNF286A, ZNF292, ZNF304, ZNF428, ZNF462, ZNF506, ZNF519, ZNF521, ZNF548, ZNF551, ZNF580, ZNF581, ZNF585A, ZNF585B, ZNF587, ZNF598, ZNF621, ZNF622, ZNF624, ZNF652, ZNF710, ZNF746, ZNF780B, ZNF8, ZNF800, ZNF827, ZNF880, ZNFX1, ZRANB1, ZSCAN25, ZSWIM1, ZSWIM8, ZUP1, ZXDC, ZYG11A, ZZEF1
